Paper: PMC11315837
Source: Rummagene, which extracts columns of genes from supplementary tables. Genes are given as human symbols even where the study used another organism, and not in the table's order.

Column: 40268_2024_Article_466.nxml-Table_2-Predicted_phenotype
Genes (7): AMACR, CYP2C19, CYP2C9, CYP2E1, CYP3A4, CYP3A5, PRB1
